Paper: PMC4278268
Source: Rummagene, which extracts columns of genes from supplementary tables. Genes are given as human symbols even where the study used another organism, and not in the table's order.

Column: oncoscience-01-0709.nxml--Down-regulated_miRNA
Caption: most significant predicted gene targets of the top dysregulated miRNAs are shown in Table **2**  Differential expression of the predicted targets of the top dysregulated miRNAs in MDA-MB-231 cell lines with KLK5 reconstituted expressionSymbolTNRC6BDNMT3BARL3HMGB1MBNL2FMNL3C1orf63GLSZFHX4SLC25A23ATMSORL1LDLRZHX2FILIP1LKIF1BDEPDC1BKCTD12RBMS3SIX4STARD13NAV1MRPS25ARHGEF18RAB22APDCD4FNDC3ASLC35E1TRAF1SCDDLGAP4
Genes (21): CX3CL1, NMT2, DNAL1, RASSF2, PLCG1, G3BP2, RPS6KA3, SLC7A6, TUB, DLG4, ZNF594, POLA1, MPZL1, HIGD1A, CDIP1, HSPD1, CYP26B1, LMTK3, SYNJ1, FGFR3, NBL1

Column: oncoscience-01-0709.nxml--Unnamed_6
Genes (31): TRAF1, DNMT3B, SCD, SLC35E1, STARD13, PDCD4, KIF1B, ATM, FMNL3, DEPDC1B, MRPS25, ARHGEF18, GLS, FNDC3A, RSRP1, RBMS3, MBNL2, RAB22A, NAV1, DLGAP4, HMGB1, ZHX2, TNRC6B, SORL1, ARL3, SLC25A23, FILIP1L, SIX4, KCTD12, LDLR, ZFHX4
